Paper: PMC6805858
Gene lists read by software from the paper's tables and supplementary files (Rummagene). Names were converted to human gene symbols, whatever the organism studied; row order is not kept.

Column: 41419_2019_2036_MOESM1_ESM.docx-1-Gene
Caption: cell lines, namely H9, MELAS and cMELAS iPSCs using an established protocol15 (Fig. 1a, **S1a**)  Supplementary Information
Genes (31): BIRC5, BLM, BRCA1, BRCA2, CDC25A, CDC45, CDC6, CDCA2, CDCA3, CDCA5, CDCA8, CENPA, CHAF1B, CLSPN, DSCC1, DTL, E2F1, ERCC6L, EREG, ESPL1, EXO1, GINS1, GINS2, GINS3, GINS4, GTSE1, HASPIN, HAUS8, HELLS, KIF15, SACK1D

Column: 41419_2019_2036_MOESM1_ESM.docx-1-Gene_1
Caption: cell lines, namely H9, MELAS and cMELAS iPSCs using an established protocol15 (Fig. 1a, **S1a**)  Supplementary Information
Genes (31): KIFC1, MCM10, NCAPG, NCAPH, NDC80, NUF2, PBK, PKMYT1, POLE2, POLQ, PRUNE2, PSMC3IP, PSRC1, RAD51, RAD54L, RBL1, RFC3, RNASEH2A, SESN3, SGO1, SGO2, SKA1, SKA3, SUV39H1, TGFB2, TIPIN, TK1, TRIP13, TUBB2B, UHRF1, ZWINT

Column: 41419_2019_2036_MOESM1_ESM.docx-2-Gene
Caption: cell lines, namely H9, MELAS and cMELAS iPSCs using an established protocol15 (Fig. 1a, **S1a**)  Supplementary Information
Genes (38): ATP5F1B, CASP1, CDH5, COX5B, EOMES, FIS1, HLA-DPA1, HMOX1, ICAM1, IL6, ITGA2, L1CAM, LDLR, LIPG, LPL, LRP1, MFF, MFN1, MIEF1, MIEF2, MIXL1, MT-ND1, MT-ND5, NANOG, NDUFA1, NLRP3, NOS3, NOX4, OPA1, PECAM1, POU5F1, PYCARD, SDC1, SDHA, SOD1, SOD2, SOX2, TBXT
